Paper: PMC7801437 (part 2 of 2)
Gene lists read by software from the paper's tables and supplementary files (Rummagene). Names were converted to human gene symbols, whatever the organism studied; row order is not kept.

Column: 41598_2020_80334_MOESM4_ESM.xlsx-Insulin_regulation-Regulation_of_insulin_secretion_markers_per_dataset_GO_0050796; 41598_2020_80334_MOESM4_ESM.xlsx-Insulin_regulation-Unnamed_7; 41598_2020_80334_MOESM4_ESM.xlsx-Insulin_regulation-Unnamed_9; 41598_2020_80334_MOESM4_ESM.xlsx-Insulin_regulation-Unnamed_16
Caption: the LE and HE beta cell populations across all four donors (Fig. 2B, Table **S3**)  Supplementary Table S3
Genes (101): RFX6, KCNA5, CHGA, KCNJ11, PTPN11, ENY2, AACS, ICA1, INS, NEUROD1, CLOCK, STXBP4, RBP4, SLC25A6, PRKCA, PHPT1, ABAT, GCG, NKX6-1, CACNA1D, PFKL, IRS2, JAGN1, PFKFB2, SIDT2, SOX4, CLTRN, FFAR1, GLUL, CACNA2D2, JAK2, OXCT1, GLP1R, PSMD9, HMGN3, CASR, ACSL4, GLUD1, HADH, PRKCE, SRI, SYT7, STX1A, ENSA, PIM3, CPT1A, RFX3, GPR27, HIF1A, EFNA5, G6PC2, PPP3CB, ACVR1C, HMGCR, ADRA2A, ITPR3, GK, ARL2, UQCC2, PPP3CA, GIPR, MPC2, KIF5B, SNAP25, TIAM1, BAD, CACNA1C, SLC9B2, GCK, ITPR2, PDX1, PER2, ARL2BP, KLF7, STXBP5L, SERP1, SLC2A2, PFKM, ABCC8, HNF4A, SLC2A1, CACNA1A, UCN3, RAP1A, SLC25A5, SREBF1, BAIAP3, NR1D1, FOXA2, TM7SF3, MIDN, TARDBP, NDUFAF2, ISL1, SYBU, SLC30A8, CDK16, SLC25A4, TCF7L2, RAC1, MCU

Column: 41598_2020_80334_MOESM4_ESM.xlsx-Insulin_regulation-Unnamed_6
Caption: the LE and HE beta cell populations across all four donors (Fig. 2B, Table **S3**)  Supplementary Table S3
Genes (85): OXCT1, RFX6, ADRA2A, RFX3, SLC2A2, CLTRN, CACNA1C, ICA1, TM7SF3, GLP1R, GLUL, SYBU, KCNJ11, RAC1, CPT1A, INS, SERP1, PFKM, GPR27, CLOCK, PPP3CB, PPP3CA, GIPR, ACSL4, JAK2, PDX1, FOXA2, SLC25A6, ABCC8, TARDBP, SIDT2, SIRT3, AACS, KCNA5, PRKCA, EFNA5, ENY2, ITPR2, TCF7L2, UCN3, HIF1A, SLC25A4, HMGCR, NDUFAF2, CACNA2D2, GCG, SNAP25, RAP1A, ABAT, NEUROD1, GLUD1, GCK, ACVR1C, JAGN1, NKX6-1, ISL1, SLC2A1, PTPN11, SRI, HMGN3, MPC2, ENSA, KIF5B, PIM3, CDK16, STX1A, HADH, SYT7, FFAR1, PICK1, PFKFB2, SLC25A5, KLF7, CACNA1D, RBP4, CASR, CHGA, CACNA1A, ARL2, NR1D1, TIAM1, PER2, SREBF1, STXBP5L, SLC30A8

Column: 41598_2020_80334_MOESM4_ESM.xlsx-Insulin_regulation-Unnamed_22
Caption: the LE and HE beta cell populations across all four donors (Fig. 2B, Table **S3**)  Supplementary Table S3
Genes (36): EFNA5, GCG, KCNJ11, SLC30A8, MIDN, PIM3, BAIAP3, TARDBP, CACNA1A, CHGA, KIF5B, INS, SLC25A6, IRS2, SYBU, RAC1, PDX1, SLC25A5, FOXA2, JAGN1, SERP1, SREBF1, PSMD9, CASR, ABCC8, STX1A, ITPR3, SYT7, PFKFB2, HIF1A, ISL1, CACNA2D2, FFAR1, CDK16, NEUROD1, CACNA1D

Column: 41598_2020_80334_MOESM7_ESM.xlsx-Sheet1-Human_and_mouse_polyA_tail_long_-_polyA_10bp_short_-_polyA_10bp
Caption: mtDNA protein-coding transcripts with > 10 PolyA nucleotides (excluding Nd4l, Atp8 and Nd6; Table **S6**)  Supplementary Table S6
Genes (10): MT-ND4, MT-CYB, MT-ATP6, MT-ND1, MT-ATP8, MT-ND2, MT-ND6, MT-ND3, MT-ND4L, MT-ND5

Column: 41598_2020_80334_MOESM3_ESM.xlsx-healthy_vs_T2DM_alpha-Unnamed_1; 41598_2020_80334_MOESM3_ESM.xlsx-healthy_vs_T2DM_beta-Unnamed_1
Caption: and in T2DM patients as compared to alpha cells in all studied datasets (Table **S2**)  Supplementary Table S2
Genes (13): MT-ND3, MT-CO2, MT-ATP8, MT-ND4L, MT-CO3, MT-CYB, MT-CO1, MT-ND4, MT-ND5, MT-ATP6, MT-ND2, MT-ND1, MT-ND6

Column: 41598_2020_80334_MOESM6_ESM.xlsx-OXPHOS_structural_assembly-OXPHOS_markers_per_dataset_human_Datasets_I_II_III_and_IV; 41598_2020_80334_MOESM6_ESM.xlsx-OXPHOS_structural_assembly-Unnamed_7
Caption: association with the OXPHOS and ATP metabolic processes as compared to beta cells (Table **S5**)  Supplementary Table S5
Genes (77): COX7C, NDUFA10, UQCRC1, ATP5F1E, CYC1, NDUFB6, NDUFV1, NDUFB5, COX7A1, ATP5ME, COX5B, NDUFC2, UQCRB, NDUFA3, NDUFS8, NDUFS1, NDUFS3, COX7B, ATP5MC3, NDUFB3, COX7A2, COX6B1, NDUFV3, NDUFS6, NDUFA12, COX6C, COX4I1, UQCRH, UQCRC2, COX6A1, NDUFB10, NDUFC1, NDUFS5, ATP5F1B, NDUFB2, NDUFA1, ATP5MC2, UQCR10, UQCRQ, NDUFB1, COXFA4, ATP5IF1, ATP5PO, SDHB, ATP5MG, NDUFA5, NDUFV2, ATP5MF, ATP5F1A, ATP5PF, NDUFA6, NDUFS4, UQCRFS1, ATP5F1D, SDHA, NDUFB9, NDUFA9, ATP5PD, NDUFB11, SDHD, NDUFA8, SDHC, NDUFA13, NDUFA11, NDUFB7, NDUFS2, UQCR11, ATP5F1C, NDUFS7, NDUFAB1, ATP5PB, NDUFB8, COX8A, COX5A, ATP5MC1, NDUFB4, NDUFA2

Column: 41598_2020_80334_MOESM6_ESM.xlsx-OXPHOS_structural_assembly-Unnamed_6
Caption: association with the OXPHOS and ATP metabolic processes as compared to beta cells (Table **S5**)  Supplementary Table S5
Genes (55): NDUFV3, NDUFA9, NDUFC1, NDUFB3, UQCR11, NDUFS4, NDUFA12, NDUFS6, NDUFA2, COX5A, NDUFA5, COX4I1, COX7C, COX8A, NDUFS3, NDUFS2, UQCR10, UQCRB, NDUFB5, UQCRC2, COX7A2, UQCRFS1, NDUFS5, NDUFA11, UQCRC1, NDUFB9, SDHD, COX5B, NDUFS1, SDHB, NDUFB2, NDUFA6, COXFA4, NDUFB1, UQCRQ, NDUFS8, NDUFB11, NDUFA8, NDUFB10, NDUFB4, UQCRH, COX6A1, NDUFA10, NDUFB8, COX7B, CYC1, SDHA, NDUFA1, SDHC, COX6B1, NDUFAB1, NDUFA13, NDUFB6, NDUFC2, COX6C

Column: 41598_2020_80334_MOESM6_ESM.xlsx-OXPHOS_structural_assembly-Unnamed_9; 41598_2020_80334_MOESM6_ESM.xlsx-OXPHOS_structural_assembly-Unnamed_16
Caption: association with the OXPHOS and ATP metabolic processes as compared to beta cells (Table **S5**)  Supplementary Table S5
Genes (61): UQCR11, SDHA, UQCR10, COX8A, COXFA4, UQCRQ, COX4I1, NDUFS1, NDUFB3, COX7A2, NDUFB2, CYC1, UQCRC2, NDUFB5, COX5B, NDUFC1, NDUFB8, NDUFA12, NDUFS3, NDUFB6, NDUFB10, NDUFA2, COX7A1, NDUFA3, COX6A1, SDHC, COX6C, COX7B, NDUFB1, NDUFA5, NDUFV3, NDUFB4, NDUFA8, NDUFB9, NDUFB11, NDUFA11, SDHB, NDUFAB1, COX5A, NDUFS7, NDUFB7, NDUFA1, SDHD, COX7C, NDUFS5, NDUFA6, NDUFS4, COX6B1, NDUFA13, NDUFS8, UQCRC1, UQCRFS1, NDUFA9, NDUFS6, NDUFV2, NDUFV1, UQCRH, NDUFA10, NDUFC2, NDUFS2, UQCRB

Column: 41598_2020_80334_MOESM6_ESM.xlsx-Whole_genome-Unnamed_7
Caption: association with the OXPHOS and ATP metabolic processes as compared to beta cells (Table **S5**)  Supplementary Table S5
Genes (39): LDHA, SKIL, AKR1A1, SRSF3, MT-ND5, SYT5, SCG2, DSP, CENPK, MT-ATP6, MT-CYB, MUC13, SERPINE2, EGFL7, ZKSCAN1, MT-ATP8, RHOBTB3, MT-ND3, SMIM24, THUMPD1, MT-ND1, PLS1, MT-CO1, TSPAN3, MT-ND6, H3-3B, PAPPA2, ZNRF1, MT-CO3, SLC35B1, MT-ND2, MT-ND4, SST, TENT5C, BNIP3, MT-CO2, SLC30A7, MT-ND4L, NDRG1

Column: 41598_2020_80334_MOESM6_ESM.xlsx-Whole_genome-Unnamed_9; 41598_2020_80334_MOESM6_ESM.xlsx-Whole_genome-Unnamed_16
Caption: association with the OXPHOS and ATP metabolic processes as compared to beta cells (Table **S5**)  Supplementary Table S5
Genes (49): PTPRN2, PTCD3, SLC25A3, ID2, MT-ND1, MT-ATP8, TSC1, SERPINE2, MT-ND5, CPE, SRSF3, ILRUN, ATP5PB, MT-CYB, HNRNPH2, DUSP1, SLC35B1, TPM3, AKR1A1, TMEM106C, RAB21, PLS1, SESN3, SLC30A7, MAN1A1, MT-CO1, CAMK2G, MT-CO2, EIF2S3, TSPAN3, HECTD1, MT-ND4, MAP2, MT-ND3, SERF2, MT-ATP6, THUMPD1, MT-ND2, MT-CO3, TENT5C, USP11, LEPROTL1, EEF1AKMT3, MT-ND6, SCG2, RAP1GDS1, COPG1, MT-ND4L, TMEM9
